Paper: PMC3894120
Source: Rummagene, which extracts columns of genes from supplementary tables. Genes are given as human symbols even where the study used another organism, and not in the table's order.

Column: v1.xml-Table_1-Nearestgene
Genes (9): HCN4 ZFHX3 SYNE2 KCNN3 AOPEP PRRX1 PITX2 CAV1 SYNPO2L
